Paper: PMC11567022
Source: Rummagene, which extracts columns of genes from supplementary tables. Genes are given as human symbols even where the study used another organism, and not in the table's order.

Column: mmc6.xlsx-CHN-1_CHIP_substrate_list-Protein_name_human
Genes (862): KCNA5, RPL27, CLN6, MCF2, CYP3A4, IRAK1, TNIP2, RPLP0, SNAI1, CARD11, KCNC4, NOP58, IQGAP1, VIM, UBE2E2, GDI1, OLA1, RNF40, VPS4A, HSPA5, NUBP2, VTI1B, MYO3B, MOV10, SERPINB1, TCF7L2, ARC, EXOSC9, AIMP2, MAPK7, HSDL1, ACTA2, DNAJC5B, RUVBL1, PRPF8, PPP1CA, TARS1, PGR, SAE1, MAP3K9, PNPLA5, AQP2, CAND1, CHIC2, CCL28, MOS, PCMT1, TERT, MAST1, NR3C2, CAPZA1, PRKACA, YWHAQ, FXR1, UBE2E3, HAVCR1, ARRB1, GPSM2, CSRP1, RUVBL2, ADCY3, SLC12A3, TRIM6, SLC25A5, NEFM, UBE2V1, POT1, RUNX1, EIF2S2, TEX2, RUNX2, CCT3, IRF2BP2, HSF1, C3orf38, TCF4, KMT2E, KARS1, SLC6A4, PELI3, ELP4, PGAM1, AGPAT1, EIF6, AGO2, HSD17B4, NAP1L4, MKKS, HSPA4, DNAJA4, LMNB1, TUBG1, BAG6, FOXO1, DNAJC16, RBFOX3, EMC1, TRIM67, NOTCH1, RGS17, APP, REN, EZH2, RPL11, DNAJB12, YWHAH, HDAC4, BBOX1, PAICS, BAP1, HSPA9, MLST8, COTL1, FOSL2, PNPO, NOP9, NUP155, IRF1, NAE1, BACE1, UBE2D2, UBE2D3, TLE2, PRKN, ATCAY, UBE2M, TP53, RELA, YIF1B, CBR3, PCDHAC1, KPNB1, CD4, PTK2, PIK3C3, SNRPB2, PSMD4, FLNA, AHR, PSMC1, RPA2, MFHAS1, VPS35, RPL26, RPIA, UFL1, PRDX6, RPS20, MST1R, PABPN1, RAB2A, FKBP4, PSMA4, GRSF1, TRIM14, VAPA, DYRK1B, PIGK, GRM2, MET, RAB1B, KDM4B, HNRNPH1, BLTP2, CCT5, TP73, CHORDC1, ECHS1, E2F8, NMRAL1, ESRRA, STMN2, CDKN1A, NPM1, DNAJB5, PARP1, CTNNB1, FBXW11, SCAMP3, CRYAB, CHUK, ARHGAP17, SP110, CYLD, FBXO27, EIF4E, ANXA5, EIF4A1, HACL2, SKP2, CUL4B, NANOS2, WWOX, UBE2Q1, RNF130, DNAJA1, BRD8, TYSND1, LRRK1, DDX60, DAXX, RPA4, DCTN1, DNAJC11, DNAJC13, PAQR3, DPM1, AHCYL1, PITPNB, TBL3, PLS1, GPR37, NOS2, MYLK, AMBRA1, CDK20, BTRC, SLC25A12, DYRK4, POLR1B, MAP3K12, PA2G4, SBDS, DNAJB11, LRRC47, UBA52, YARS1, RFX1, POGK, RALY, CDK5, SCRN1, MICALL1, PARP10, OTUB1, RPL31, LAGE3, PRIM2, STOML2, SBSN, NEK8, BAG1, FAU, UBXN2A, CDK4, FGFR3, URGCP, CLEC16A, EDC4, IFITM3, CRIP1, LIMS1, ENTR1, S100A6, RAD50, RUFY1, EIF5A, DNAJC18, EGLN3, UBAP2L, DUT, SMARCC1, USP14, CACYBP, HPSE, SENP3, RHOA, CYP2E1, RCHY1, HSPB1, GNAS, TERF1, HSPA1A, HAX1, SIRT6, TFEB, DDIAS, INO80, RNH1, CSNK1A1, DYNC1I2, AR, GHR, ESR2, ERG, REC8, MAZ, TRAF3, G3BP1, BIN1, XPOT, EDEM1, ACBD5, ATXN3, CLEC1B, INTS5, RPL35, DDX39B, F12, UNC45B, PSMD14, ELOB, ILK, PLD2, HIF1AN, TLR9, MPP1, RPN1, PSKH2, EIF3G, PLK1, SMAD2, STIL, XIAP, PSMD1, CHAT, AAAS, TAF6, ACD, PCSK9, F3, HELB, AARS1, METTL3, MARCHF4, RUSC1, LATS2, ARHGAP33, HIF1A, PRKACB, HSPA4L, MTCH1, CSRP2, TXLNG, ATXN1, DNAJC5, PSMB2, HSPBP1, RNF149, DNAJB8, LCK, CIC, BCAT2, ASB4, GUCY1A1, CDK6, ALDH1L1, HLA-A, AK1, DYNC2I2, TINF2, SMAD1, JOSD1, HNRNPD, ANKK1, TOMM40, HSPA1L, SMG5, KCND2, POLR2C, ERBB2, KIFC3, LMAN1, RPL10, SEC23A, BMPR1A, FAM193A, UBE2W, ABCG2, AXL, ELOA, TERF2, OTX1, HDAC6, ABHD15, MAPT, G3BP2, FASTKD5, IGF2R, NAT16, PSMC2, CDC14A, TOPBP1, ADRM1, CBR1, NRK, WDR1, MLF1, FAF1, IRS4, SHARPIN, TRIM25, TUBB, DYNC1I1, LGR5, MACROH2A1, MSI2, RBM39, UGT3A1, EIF3B, SULT1A1, CCT8, PPIF, ACTB, BRCC3, B4GAT1, ADCK2, BCR, HSP90AB1, EIF2B2, CTSL, RPS18, BIRC2, PXMP2, SMAD3, BRAP, EPB41L2, EIF2S1, UBE2D4, XRN2, PPID, UQCRHL, PRKACG, AKT1, RANBP3, SMAD5, MAP3K11, SNAI2, ASB10, RNF20, MAP3K7, BAG4, CEP55, SRC, HIPK2, EPM2A, TRIM28, NOX5, SAMD4B, DNAJC25, UBC, RACK1, NPAS1, EVC2, RBM14, PHB1, ABI1, RBM4, CDC37, KHDC1, CLK3, FADD, VPS13B, VHL, EPPK1, G6PD, PHKG2, IDE, PACSIN3, UBE2V2, RPA3, CSNK2A1, KATNA1, STK11, HNRNPA1, MEX3C, TOP1, PLS3, CTSG, NOD2, PRDX5, TALDO1, RAC1, PRPH, PPARG, GATA4, DHX30, DNAJC7, TCAP, ADCK1, STIP1, EPAS1, MYC, FBXO10, JOSD2, CDK18, TPI1, KDF1, BRD4, TRIP13, RHBDF2, ACTR2, CAPN2, NTRK1, PABPC1, CCT7, RIPK4, HERC5, ESR1, POU5F1, NXF1, TDRD3, NCOA3, WDR43, RAF1, FOXP3, TRIP10, NFATC3, RPL35A, TTN, MLF2, IKZF1, HSPE1, RECQL4, USP5, TXN2, NHSL1, PKM, RDX, ALDH3B1, DNAJB6, GUCY1A2, CSNK1G2, EIF3A, HORMAD2, SP7, DNAJC12, NOS3, HSPD1, RAD23B, INSR, RPRD1A, VKORC1, RPRD1B, DRD4, P4HA2, PHLPP1, BMAL1, KLHL33, EIF4G1, UBE2NL, UBE2H, ARFGAP1, UBE2D1, PTPRR, ATG9B, AIFM1, EGFR, BAG5, CLIC1, UBE4B, PKDCC, CDC42, PSMA3, RTF2, SUGT1, KIFC1, ALDH9A1, KCNH2, RIGI, GIPC1, PDLIM5, PTGES3, NFS1, VPS4B, CS, PARK7, JAK3, BAG2, MSN, GCNT4, PMAIP1, RPS6KB2, SLC27A3, OLFM3, RPA1, TMEM185A, CLTC, ATP11C, MITF, FLG2, CTBP2, USP7, PRMT5, HLA-C, ATIC, TRAF6, RPS15A, NHLRC1, TPD52, RPL5, MIF, KCNQ4, PACRG, S100A2, SIK3, STAM, VCP, ERICH1, STK4, NOXO1, GAPDH, CPSF3, PRKCZ, SNRK, HMGB1, CLINT1, WDR26, WDR18, LAMB2, RPL12, S100A10, LRRK2, HUNK, FBXO2, LAMTOR1, AP5Z1, OSBP, CNBP, ATG101, EPHA2, AKAP9, HSPA1B, PRMT1, PTEN, GRK6, MZF1, NLRP3, SDF2L1, S100P, CASP6, MAPK6, SNPH, PLEKHA4, FZR1, RIN3, RPS24, NDUFS2, MAP3K5, PDK3, PLRG1, EIF2AK1, POLB, ACVR1, DNAJC17, GLDC, APEX1, DNAAF4, NF1, MEN1, SRM, SRXN1, VPS29, BMP7, COIL, MAP2K7, MRPL42, HSPA8, NANOS1, MYH9, TRAF2, DYNC1LI1, ARAF, FLCN, HSPA2, AGO1, SH3BGRL, AVPR2, PCBP1, TLR4, SERINC5, NEK4, UBA6, CPPED1, DDOST, GSK3B, TPM1, CYBB, MRPL19, DNAJC9, PRKAG3, LGALS1, ARRB2, UBA2, HMGN3, BSG, UBE2L3, DNAJB14, CIP2A, USP19, UAP1, TP63, DNAJB1, STRADB, TEAD3, EEF1A1, ABL1, KHDRBS1, GSPT1, APRT, NOS1, MARCKS, PRPF19, RPS16, EEF2, TRIM68, UCHL1, DAPK1, OTUD3, CLGN, ENO1, PPP1CB, EZR, KPNA2, NADK, HMGCS1, UPF1, GIGYF1, CSF2RB, AKAP1, DNAJB2, SOHLH1, PEDS1-UBE2V1, RANBP1, NQO1, IFNAR2, MTCH2, KIAA0753, ENDOG, PLEC, YWHAE, RCC1, PSMD2, HNRNPA3, METTL14, RMND5A, DNAJA3, ARL3, SLC1A5, UBE2C, PPA2, RCC2, WARS1, STUB1, NUDCD2, BAG3, SOD1, KLHL29, BTAF1, UBE2E1, NHLRC2, CKB, MYOCD, CRYAA, LDHA, KLHL34, IREB2, PTPN18, CDC37L1, DET1, CTNNBL1, MAP3K2, GSTP1, DNAJA2, GUCY1B1, TARDBP, CANX, IGF2BP1, NADSYN1, NR3C1, ANAPC2, INF2, DHFR2, FBXO7, MAPK4, SPG21, FBXO42, RAE1, CENPU, SNCA, ARF6, PSMC3, KLHDC2, PRRC2B, RNF43, CXADR, NAP1L1, HADH, DCUN1D1, HNRNPM, PEX14, HSP90AA1, CCNF, LTA4H, MYH1, VWA2, AHNAK, YAP1, SPTBN1, MAPK3, MALT1, ATL1, SP1, LOXL4, PPP3CA, CEBPG, NPRL2, CREM, SKA3, SRCAP, SMAD4, CYB5R3, PFN1, UBXN10, SQSTM1, FMR1, ACAT1, TNRC6B, SGK1, HNRNPAB, ERN1, BAIAP2, CKAP5, RBBP4, GRB2, CAD, TGFB1, LEF1, ATP6AP2, TTLL12, PAFAH1B1, ZBTB38, NFKB1, WDR83, CALR, TSSK1B, PPP2R1A, CLCC1, DLK1, DSC3, NOMO1, PKN3, CFLAR, CUL3, ALK, SLC3A2, LLGL2, SEC24A, XRCC6, KSR1, PUF60, ACE2, CFTR, PIK3R6, HLA-B, CYP2W1, STAU1, UBE2N, CLOCK, TAL1, ZNF275, SERPINB13
